Paper: PMC10620153
Source: Rummagene, which extracts columns of genes from supplementary tables. Genes are given as human symbols even where the study used another organism, and not in the table's order.

Column: 41467_2023_42150_MOESM4_ESM.xlsx-proteins_MQ_norm_ratios_USE-Unnamed_3
Caption: the interaction of endogenous proteins to either ARF1 WT or ARF1 R99C expressed in HEK**2**  Supplementary Data 2
Genes (1537): AAAS, AAMP, AAR2, AARS2, AASDHPPT, AASS, ABCB10, ABCB7, ABCC1, ABCD1, ABCD3, ABCE1, ABCF1, ABCF2, ABCF3, ABHD12, ABHD14A, ABHD17B, ACAD11, ACAD8, ACAD9, ACADM, ACADS, ACADSB, ACAP2, ACAT1, ACBD3, ACLY, ACOT13, ACOT8, ACSL1, ACSL3, ACSL4, ACTBL2, ACTN4, ACTR1A, ACTR2, ADAM17, ADCK1, ADSS2, AFG2A, AFG3L2, AGK, AGPAT5, AGPS, AHSA1, AIFM1, AIMP2, AK2, ALB, ALDH18A1, ALDH1B1, ALDH1L1, ALDH1L2, ALDH3A2, ALDH5A1, ALG1, ALG2, ALG5, ALOX5AP, ALYREF, AMD1, AMFR, AMOT, AMOTL2, ANAPC7, ANKFY1, AP1B1, AP1G1, AP2B1, AP3B1, AP3D1, AP3M1, AP3S1, APBB1, APEX1, APH1A, APMAP, APOL2, APOOL, ARAF, ARCN1, ARF3, ARF4, ARF5, ARF6, ARFGAP3, ARFRP1, ARG2, ARHGAP5, ARL1, ARL10, ARL11, ARL13B, ARL16, ARL2, ARL5B, ARMC10, ARMC6, ARMCX3, ARPC3, ASMTL, ASNS, ASPNAT, ATAD1, ATG9A, ATL2, ATL3, ATP1A1, ATP1A3, ATP1B1, ATP1B3, ATP2A2, ATP2B1, ATP2B4, ATP2C1, ATP2C2, ATP5F1A, ATP5F1B, ATP5F1C, ATP5F1D, ATP5MK, ATP5PO, ATP6V0D2, ATP6V1A, ATP6V1H, ATRAID, ATXN10, AUP1, AURKB, B4GAT1, BCCIP, BCKDHB, BCKDK, BDH1, BDP1, BICDL1, BLMH, BORA, BRAT1, BRCC3, BSG, BTAF1, BTBD8, BTF3, BUB3, BZW1, BZW2, C15orf40, C1GALT1C1, C1QBP, C3, C4BPB, C6orf120, C9orf40, CAB39, CACYBP, CAD, CALCOCO1, CALU, CAND1, CAND2, CANX, CAP1, CAPN1, CAPZA1, CAPZA2, CBR1, CBR4, CBS, CCDC124, CCDC178, CCDC22, CCDC47, CCDC51, CCDC93, CCT2, CCT3, CCT4, CCT5, CCT6A, CCT7, CCT8, CDC123, CDC42, CDC42EP1, CDC45, CDC6, CDC73, CDH2, CDIPT, CDK5, CDK9, CDKAL1, CENPE, CENPM, CEP120, CEPT1, CERS1, CFAP20, CFL1, CGGBP1, CGNL1, CHCHD1, CHD1L, CHD4, CHID1, CHP1, CHPF, CHRNA5, CIAO1, CIAO2B, CIP2A, CIRBP, CISD1, CKAP5, CKMT1A, CLDN12, CLGN, CLIC1, CLN6, CLNS1A, CLPTM1, CLPTM1L, CLTCL1, CMTM8, CNBP, CNIH4, CNNM2, CNNM3, CNNM4, CNOT8, CNP, COA1, COIL, COMMD2, COMMD4, COMT, COPA, COPB1, COPB2, COPE, COPG1, COPG2, COPS2, COPS4, COPS6, COPS7A, COPS7B, COPS8, COPZ1, COQ2, COQ5, COQ8A, COQ8B, COX11, COX15, COX4I1, CPOX, CPS1, CPSF2, CPSF3, CPSF6, CPSF7, CRACD, CRKL, CSDE1, CSE1L, CSNK2A2, CSRP2, CSTF3, CTDSP1, CTDSP2, CTNNA1, CTNNB1, CTNND1, CTPS1, CTPS2, CTSA, CTSD, CTTN, CTU2, CUL1, CUL2, CYB5B, CYC1, CYCS, CYFIP1, CYFIP2, CYP51A1, CYRIB, DCAF7, DCP1A, DCP1B, DCP2, DCTN1, DCTPP1, DDB1, DDOST, DDX1, DDX11, DDX17, DDX21, DDX41, DDX42, DDX49, DDX5, DDX6, DECR1, DECR2, DERL1, DERL2, DHCR24, DHCR7, DHRS7, DHRS7B, DHX15, DHX34, DHX40, DHX9, DIAPH1, DIRAS1, DIS3, DISP1, DLD, DMD, DNA2, DNAAF5, DNAJA1, DNAJA2, DNAJA3, DNAJB11, DNAJB12, DNAJB14, DNAJB2, DNAJB6, DNAJC10, DNAJC11, DNAJC8, DNAJC9, DNM2, DOLK, DPAGT1, DPH5, DPH6, DPM1, DRG1, DSC3, DSG1, DSG2, DSP, DST, DSTN, DSTYK, DTWD1, DTWD2, DUSP12, DUSP9, DYM, DYNC2LI1, EARS2, EBP, ECD, ECH1, ECHDC1, ECI2, EDEM3, EDF1, EEF1A2, EEF1B2, EEF1D, EEF1G, EEF2, EFHD2, EFR3A, EFTUD2, EGF, EHD4, EIF2B1, EIF2B2, EIF2B3, EIF2D, EIF3A, EIF3B, EIF3D, EIF3E, EIF3F, EIF3I, EIF3K, EIF3L, EIF3M, EIF4A1, EIF4A2, EIF4E2, EIF4H, EIF5A, ELAC2, ELMOD2, ELOB, ELOVL5, ELP1, EMC1, EMC2, EMC3, EMD, ENO1, ENPP1, EPHA4, EPRS1, ERAL1, ERAP1, ERBIN, ERCC2, ERGIC1, ERGIC2, ERLIN2, ERVV-2, ESYT1, ESYT2, ETFA, EWSR1, EXD2, EXOC2, EXOC4, EXOSC2, EXOSC4, EYA4, FADS2, FAF2, FAHD2A, FAM162A, FAM184A, FAM20B, FAM3A, FAM91A1, FAN1, FANCD2, FANCI, FAR1, FARSA, FARSB, FASN, FASTKD1, FASTKD3, FASTKD4, FASTKD5, FBXL12, FBXO21, FBXO22, FBXO30, FBXO8, FDFT1, FDPS, FGG, FIS1, FKBP10, FKBP2, FKBP8, FLAD1, FLG2, FLVCR1, FN3KRP, FOXRED1, FOXRED2, FRG1, FTSJ1, FUCA2, FUS, FYN, G3BP1, GALK1, GALNT1, GANAB, GAPDH, GAR1, GART, GBA1, GBP1, GCAT, GCDH, GCHFR, GCN1, GDAP1, GEMIN4, GEMIN5, GET1, GET4, GFM2, GFPT1, GGCX, GGH, GGT7, GIGYF2, GLA, GLMN, GLMP, GLRX3, GLS, GMDS, GMPPA, GMPPB, GMPS, GNAI1, GNAI2, GNAI3, GNAS, GNB1, GNB2, GNB4, GNE, GNG13, GNL3L, GNPAT, GOLT1B, GOT2, GPAT4, GPD1L, GPD2, GPN1, GPN3, GPR180, GPRASP2, GPX1, GPX8, GRHPR, GRIA4, GSDMA, GSR, GSTK1, GTF2B, GTF2H3, GTF2I, GTF3C3, GTPBP3, GUF1, H4C1, HACD2, HACD3, HACL2, HADHA, HADHB, HAT1, HAX1, HCCS, HCFC1, HDAC6, HDHD5, HEATR1, HEATR3, HEATR6, HES6, HGH1, HIGD1A, HINT3, HK1, HK2, HLA-B, HLA-C, HLTF, HM13, HMCN1, HMOX1, HMOX2, HNRNPA0, HNRNPA2B1, HNRNPF, HNRNPH1, HNRNPH2, HNRNPH3, HNRNPK, HNRNPL, HNRNPM, HNRNPU, HPRT1, HPS6, HRNR, HS2ST1, HSD17B10, HSD17B11, HSD17B12, HSD17B4, HSD17B7, HSDL1, HSDL2, HSP90AA1, HSP90AB1, HSP90B1, HSPA1L, HSPA4, HSPA4L, HSPA5, HSPA8, HSPA9, HSPBP1, HSPD1, HSPH1, HUS1, HYOU1, IARS1, IARS2, IBA57, ICMT, IDH3A, IDH3B, IDH3G, IFI16, IGBP1, IL1RAP, IMMT, IMPA2, IMPDH2, INTS3, IPO11, IPO13, IPO4, IPO5, IPO7, IPO8, IPO9, IQGAP1, IQSEC1, IRAK1, IRS4, ISYNA1, ITGB1, ITM2B, ITM2C, ITPA, ITPK1, ITPRIP, JAK1, JUP, KATNAL2, KCTD12, KDELR1, KDELR2, KHDRBS1, KHSRP, KIF5B, KLC1, KLF16, KPNA2, KPNB1, KRT1, KRT10, KRT13, KRT14, KRT16, KRT19, KRT2, KRT4, KRT5, KRT75, KRT78, KRT84, KRT9, KRTCAP2, L2HGDH, LAGE3, LAMP2, LAMTOR1, LARP4, LARP4B, LARS1, LAS1L, LBR, LDHA, LDHB, LEMD3, LETM1, LGMN, LHX2, LIPA, LIPK, LMAN2, LMF2, LMNB1, LNPEP, LONP1, LPCAT1, LPGAT1, LPIN3, LRPPRC, LRRC1, LRRC40, LRRC41, LRRC47, LRRC59, LSM14A, LTN1, LUC7L2, LUC7L3, LYN, LYZ, MAD1L1, MAD2L1, MAGED1, MAGED2, MAGEF1, MALRD1, MAN1A1, MAN1A2, MAN1B1, MANF, MAP2K2, MAP2K3, MAP2K6, MAP4, MAP7, MAPKAP1, MAPRE2, MAT2A, MAT2B, MATR3, MAVS, MAZ, MBLAC2, MBOAT7, MCCC2, MCL1, MCM2, MCM3, MCM4, MCM5, MCM6, MCM7, MCU, MDH2, MEAK7, MED23, MED25, METTL13, METTL15, METTL26, MFN1, MFN2, MGARP, MGAT2, MGME1, MGRN1, MGST3, MIGA1, MIMS1, MIMS2, MISO1, MLEC, MMP15, MMS19, MOGS, MORF4L1, MPDU1, MPG, MPI, MPV17, MPV17L2, MRE11, MRI1, MRPL14, MRPL39, MRPL58, MSH2, MSH6, MSI1, MT-ATP6, MT-CO2, MT-ND5, MTARC1, MTARC2, MTCH1, MTCH2, MTFP1, MTFR1, MTG2, MTHFD1, MTHFD1L, MTHFD2, MTIF2, MTR, MTTP, MTX1, MTX2, MTX3, MUL1, MYH15, MYL6, NAA10, NABP2, NACA, NAMPT, NAP1L1, NASP, NAT1, NCAPD2, NCAPG, NCAPH, NCDN, NCKAP1, NCLN, NCSTN, NDC1, NDUFA10, NDUFA11, NDUFA12, NDUFA13, NDUFA8, NDUFA9, NDUFAF3, NDUFAF4, NDUFB10, NDUFB11, NDUFB9, NDUFS1, NDUFS2, NDUFS3, NDUFS7, NDUFS8, NDUFV1, NEB, NEK6, NEK7, NEK9, NEU1, NFXL1, NKIRAS1, NKIRAS2, NLRX1, NME3, NOB1, NOCT, NOL11, NOM1, NONO, NOSIP, NPC1, NPEPPS, NPM1, NPM3, NRBP1, NSDHL, NSF, NSMCE3, NSUN2, NSUN3, NT5C3A, NT5DC2, NTHL1, NTPCR, NUBP1, NUBP2, NUBPL, NUDC, NUDT11, NUDT21, NUDT4, NUDT5, NUP107, NUP133, NUP153, NUP155, NUP188, NUP205, NUP93, OAT, ODR4, OGA, OGFOD3, OGT, OPA1, OR1J1, ORC2, ORC4, ORC5, ORMDL2, OSBPL9, OSGEP, OSTC, OTULIN, OXA1L, P2RX6, P4HB, PAICS, PALD1, PANK4, PARD3, PARL, PARP1, PASK, PBDC1, PC, PCBP1, PCBP2, PCK2, PCMT1, PCNA, PDCD2, PDCD6, PDE12, PDE6D, PDHA1, PDHB, PDHX, PDIA6, PDK1, PDK3, PDLIM5, PDLIM7, PDPR, PDS5A, PDXDC1, PELO, PEX1, PEX16, PEX3, PFAS, PFDN2, PFKL, PFKM, PFKP, PGAM5, PGLS, PGRMC1, PGRMC2, PHB1, PHB2, PHF14, PHGDH, PICK1, PIGG, PIGK, PIGM, PIGS, PIGT, PIGU, PIGX, PIK3C3, PIK3R4, PIN1, PIN4, PIP4P1, PISD, PITPNB, PKM, PKP2, PLAA, PLEKHH3, PLOD1, PLOD2, PLPP6, PLS3, PLSCR1, PMPCA, PMS1, PNKD, PNO1, PNP, PNPLA6, POLD1, POLD3, POLDIP2, POLE4, POLR1C, POLR2B, POLR2C, POLR2H, POMP, PON2, POR, PPA1, PPIA, PPIB, PPID, PPIL4, PPM1A, PPM1B, PPM1F, PPM1G, PPM1K, PPM1L, PPOX, PPP1CB, PPP2R1A, PPP2R2A, PPP3R1, PPP4C, PPP6C, PPP6R3, PPT1, PPTC7, PRAF2, PRAME, PRDX1, PRDX2, PRDX3, PRDX4, PREB, PRKAG1, PRKCSH, PRKDC, PRMT1, PRMT5, PRPF39, PRPS1, PRPS2, PRPSAP1, PRXL2A, PSG4, PSMA1, PSMA3, PSMA4, PSMA5, PSMA6, PSMB1, PSMB2, PSMB3, PSMB5, PSMC1, PSMC2, PSMC3, PSMC4, PSMC5, PSMC6, PSMD1, PSMD14, PSMD2, PSMD3, PSMD4, PSMD8, PSME2, PSME3, PSMG1, PTBP1, PTDSS1, PTGES2, PTGR3, PTK7, PTPMT1, PTPN1, PTS, PUF60, PUM1, PXMP2, PYCR1, PYCR2, PYCR3, PYGL, QKI, QPCT, QPCTL, QRICH1, QSOX2, RAB10, RAB13, RAB18, RAB24, RAB28, RAB29, RAB31, RAB32, RAB34, RAB36, RAB39A, RAB9A, RABGGTB, RABIF, RACK1, RAD17, RAD51, RAD51B, RAD51C, RAD51D, RADX, RAF1, RAN, RANBP1, RANBP6, RANGAP1, RAP1GDS1, RARS1, RARS2, RB1CC1, RBBP7, RBFA, RBM3, RBM39, RCC2, RCE1, RCN1, RCN2, RDH13, RDH16, RER1, RFC2, RFC3, RFC4, RFC5, RHBDD2, RHEB, RHOC, RHOF, RHOG, RHOT1, RHOT2, RIF1, RIMOC1, RIMS4, RINT1, RIOK1, RIOK2, RIOK3, RLIM, RMDN3, RMND1, RNASEH2A, RNASEL, RNF121, RNF126, RNF138, RNF5, ROBO3, RP2, RPA1, RPL11, RPL12, RPL22, RPL22L1, RPL23, RPL38, RPL9, RPLP0, RPLP1, RPN1, RPN2, RPP30, RPS12, RPS14, RPS16, RPS17, RPS18, RPS19, RPS2, RPS20, RPS23, RPS24, RPS25, RPS3, RPS3A, RPS4X, RPS5, RPS6KA3, RPS7, RPSA, RPTOR, RPUSD3, RRAS2, RRM1, RRM2, RRN3, RRP7A, RSU1, RTCA, RTCB, RTL1, RTN3, RUSF1, RUVBL1, RUVBL2, S100A8, SAAL1, SAE1, SAMHD1, SAMM50, SAR1A, SARNP, SBDS, SCAMP3, SCARA3, SCD, SCFD1, SCO1, SCO2, SDF2L1, SDF4, SDHA, SDHB, SEC11A, SEC22B, SEC24A, SEC31A, SEC61A1, SEC63, SEL1L, SELENOI, SELENOM, SERAC1, SERBP1, SERPINB6, SERPINH1, SF1, SF3A1, SF3B1, SF3B3, SFPQ, SFXN1, SFXN2, SFXN3, SFXN4, SFXN5, SHMT2, SIK2, SIMC1, SIPA1L1, SIRT1, SKA1, SKIC2, SKIC3, SKIC8, SKP1, SLC12A2, SLC12A9, SLC16A1, SLC16A10, SLC1A3, SLC1A4, SLC1A5, SLC20A1, SLC20A2, SLC25A1, SLC25A10, SLC25A11, SLC25A12, SLC25A13, SLC25A15, SLC25A17, SLC25A19, SLC25A21, SLC25A22, SLC25A24, SLC25A25, SLC25A26, SLC25A29, SLC25A3, SLC25A32, SLC25A33, SLC25A36, SLC25A4, SLC25A40, SLC25A46, SLC25A5, SLC25A6, SLC27A1, SLC27A4, SLC2A1, SLC33A1, SLC35B2, SLC35E1, SLC37A4, SLC38A1, SLC38A2, SLC39A14, SLC39A7, SLC39A9, SLC3A2, SLC46A1, SLC5A1, SLC5A6, SLC6A15, SLC7A3, SLC7A5, SLIT2, SLX9, SMARCAD1, SMC1A, SMC2, SMC3, SMC4, SMNDC1, SMPD4, SND1, SNRPA1, SNRPD2, SNRPD3, SNX29, SORD, SORT1, SP1, SPART, SPCS2, SPDL1, SPEF2, SPNS1, SPTLC1, SPTLC2, SQLE, SQOR, SRM, SRP14, SRP68, SRP72, SRPRA, SRPRB, SRR, SSBP1, SSR1, SSR2, SSR3, SSR4, SSRP1, STAM, STAT1, STAT3, STEAP3, STEEP1, STIP1, STK11IP, STK38, STK39, STOM, STOML2, STRAP, STT3A, STT3B, STUB1, STX17, STX18, STX1B, SUCLA2, SUCLG1, SUMF1, SUPT16H, SURF1, SURF4, SV2A, SYPL1, TACO1, TAF15, TAF7, TAGLN2, TAMM41, TAP1, TARS1, TARS2, TATDN2, TATDN3, TBC1D15, TBC1D4, TBC1D9B, TCAF1, TCEA1, TCF3, TCP1, TCP11L1, TDRKH, TECR, TELO2, TENT4B, TFB2M, TFG, TFRC, THOC3, THTPA, THUMPD3, TIMM17A, TIMM17B, TIMM21, TIMM23, TIMM29, TIMM44, TIMM50, TIMMDC1, TKT, TLN2, TM7SF2, TM9SF1, TM9SF3, TMCO1, TMED1, TMEM109, TMEM11, TMEM126A, TMEM126B, TMEM147, TMEM14C, TMEM161A, TMEM165, TMEM177, TMEM263, TMEM33, TMEM43, TMEM70, TMEM97, TMLHE, TMOD3, TMPO, TMPPE, TMTC3, TMX2, TMX3, TNPO1, TNPO2, TNPO3, TOLLIP, TOMM20, TOMM22, TOMM34, TOMM40, TOMM70, TOR1AIP1, TOR1AIP2, TPM3, TPP1, TRABD, TRAFD1, TRAP1, TRAPPC1, TRAPPC10, TRAPPC5, TRIM21, TRIM23, TRIM28, TRIM32, TRIP12, TRIP13, TRUB2, TSEN2, TSEN34, TTC27, TTC4, TTC7A, TTF2, TTI1, TTK, TTN, TUBA1A, TUBA1B, TUBA1C, TUBA4A, TUBAL3, TUBB, TUBB2A, TUBB2B, TUBB3, TUBB4A, TUBB4B, TUBB6, TUBB8, TUBGCP2, TUFM, TXN, TXNDC12, TXNDC5, TYMS, U2AF2, U2SURP, UBA1, UBAC2, UBAP2, UBAP2L, UBE2G2, UBE2H, UBE2L3, UBE2M, UBE3C, UBE4A, UBIAD1, UBXN1, UBXN8, UCHL1, UCK2, UFL1, UGDH, UGGT1, UMPS, UNC45A, UQCRC1, UQCRC2, UROC1, USO1, USP33, USP39, USP7, UXT, VARS1, VAT1, VCP, VDAC1, VDAC2, VDAC3, VGLL3, VIM, VMP1, VPS18, VPS4A, VPS4B, VRK2, VWA8, WASHC4, WDR11, WDR24, WDR48, WDR6, WDR75, WDR77, WDR82, XIAP, XPO1, XPO4, XPO5, XPO6, XPO7, XPOT, XRCC3, XRCC5, XRCC6, XXYLT1, YARS1, YBEY, YIF1B, YIPF5, YME1L1, YRDC, YTHDF2, YWHAB, YWHAE, YWHAG, YWHAH, YWHAQ, YWHAZ, ZBED5, ZC3HAV1L, ZMPSTE24, ZNF146, ZNF516, ZNF665, ZPR1, ZW10, ZWILCH, ZYX

Column: 41467_2023_42150_MOESM4_ESM.xlsx-proteins_MQ_norm_ratios_USE-Unnamed_4
Caption: the interaction of endogenous proteins to either ARF1 WT or ARF1 R99C expressed in HEK**2**  Supplementary Data 2
Genes (1650): A2M, AAAS, AAMP, AAR2, AARS2, AASDHPPT, AASS, ABCB10, ABCB7, ABCC1, ABCD1, ABCD3, ABCE1, ABCF1, ABCF2, ABCF3, ABHD12, ABHD14A, ABHD17B, ACAD11, ACAD8, ACAD9, ACADM, ACADS, ACADSB, ACAP2, ACAT1, ACBD3, ACLY, ACOT13, ACOT8, ACSL1, ACSL3, ACSL4, ACTBL2, ACTC1, ACTG1, ACTN4, ACTR1A, ACTR2, ADAM17, ADCK1, ADSS2, AFG2A, AFG3L2, AGK, AGPAT5, AGPS, AHSA1, AIFM1, AIMP2, AK2, ALB, ALDH18A1, ALDH1B1, ALDH1L1, ALDH1L2, ALDH3A2, ALDH5A1, ALG1, ALG2, ALG5, ALOX5AP, ALYREF, AMD1, AMFR, AMOT, AMOTL2, ANAPC7, ANKFY1, ANXA2, AP1B1, AP1G1, AP2B1, AP3B1, AP3D1, AP3M1, AP3S1, APBB1, APEX1, APH1A, APMAP, APOL2, APOOL, ARAF, ARCN1, ARF1, ARF3, ARF4, ARF5, ARF6, ARFGAP3, ARFRP1, ARG2, ARHGAP5, ARID3B, ARL1, ARL10, ARL11, ARL13B, ARL16, ARL2, ARL5B, ARL8A, ARMC10, ARMC6, ARMCX3, ARPC3, ASMTL, ASNS, ASPNAT, ATAD1, ATAD3A, ATG9A, ATL2, ATL3, ATP1A1, ATP1A2, ATP1A3, ATP1B1, ATP1B3, ATP2A2, ATP2B1, ATP2B4, ATP2C1, ATP2C2, ATP5F1A, ATP5F1B, ATP5F1C, ATP5F1D, ATP5MF-PTCD1, ATP5MK, ATP5PO, ATP6V0D2, ATP6V1A, ATP6V1B2, ATP6V1H, ATRAID, ATXN10, AUP1, AURKB, B4GAT1, BAG6, BCCIP, BCKDHB, BCKDK, BDH1, BDP1, BICDL1, BLMH, BORA, BRAT1, BRCC3, BSG, BTAF1, BTBD8, BTF3, BUB3, BZW1, BZW2, C15orf40, C1GALT1C1, C1QBP, C3, C4A, C4BPB, C6orf120, C9orf40, CAB39, CACYBP, CAD, CALCOCO1, CALU, CAND1, CAND2, CANX, CAP1, CAPN1, CAPZA1, CAPZA2, CBR1, CBR4, CBS, CCDC124, CCDC178, CCDC22, CCDC47, CCDC51, CCDC93, CCT2, CCT3, CCT4, CCT5, CCT6A, CCT7, CCT8, CCZ1, CDC123, CDC42, CDC42EP1, CDC45, CDC6, CDC73, CDH2, CDIPT, CDK1, CDK2, CDK5, CDK9, CDKAL1, CENPE, CENPM, CEP120, CEPT1, CERS1, CFAP20, CFL1, CGGBP1, CGNL1, CHCHD1, CHD1L, CHD4, CHID1, CHP1, CHPF, CHRNA5, CHURC1-FNTB, CIAO1, CIAO2B, CIP2A, CIRBP, CISD1, CKAP5, CKMT1A, CLDN12, CLGN, CLIC1, CLN6, CLNS1A, CLPTM1, CLPTM1L, CLTCL1, CMTM8, CNBP, CNIH4, CNN3, CNNM2, CNNM3, CNNM4, CNOT8, CNP, COA1, COIL, COMMD2, COMMD4, COMT, COPA, COPB1, COPB2, COPE, COPG1, COPG2, COPS2, COPS4, COPS6, COPS7A, COPS7B, COPS8, COPZ1, COQ2, COQ5, COQ8A, COQ8B, COX11, COX15, COX4I1, CPOX, CPS1, CPSF2, CPSF3, CPSF6, CPSF7, CRACD, CRKL, CSDE1, CSE1L, CSNK2A1, CSNK2A2, CSNK2B, CSRP2, CSTF2, CSTF3, CTBP1, CTDSP1, CTDSP2, CTNNA1, CTNNB1, CTNND1, CTPS1, CTPS2, CTSA, CTSD, CTTN, CTU2, CUL1, CUL2, CYB5B, CYC1, CYCS, CYFIP1, CYFIP2, CYP51A1, CYRIB, DCAF7, DCP1A, DCP1B, DCP2, DCTN1, DCTPP1, DDB1, DDOST, DDX1, DDX11, DDX17, DDX19A, DDX21, DDX39A, DDX3X, DDX41, DDX42, DDX49, DDX5, DDX6, DECR1, DECR2, DERL1, DERL2, DHCR24, DHCR7, DHRS7, DHRS7B, DHX15, DHX34, DHX40, DHX9, DIAPH1, DIRAS1, DIS3, DISP1, DLD, DMD, DNA2, DNAAF5, DNAJA1, DNAJA2, DNAJA3, DNAJB11, DNAJB12, DNAJB14, DNAJB2, DNAJB6, DNAJC10, DNAJC11, DNAJC8, DNAJC9, DNM2, DOLK, DPAGT1, DPH5, DPH6, DPM1, DRG1, DSC3, DSG1, DSG2, DSP, DST, DSTN, DSTYK, DTWD1, DTWD2, DUSP12, DUSP9, DYM, DYNC2LI1, EARS2, EBP, ECD, ECH1, ECHDC1, ECI1, ECI2, ECPAS, EDEM3, EDF1, EEF1A1, EEF1A2, EEF1B2, EEF1D, EEF1E1, EEF1G, EEF2, EFHD2, EFR3A, EFTUD2, EGF, EGFR, EHD4, EIF1AX, EIF2B1, EIF2B2, EIF2B3, EIF2D, EIF2S3B, EIF3A, EIF3B, EIF3C, EIF3D, EIF3E, EIF3F, EIF3I, EIF3K, EIF3L, EIF3M, EIF4A1, EIF4A2, EIF4E2, EIF4H, EIF5A, ELAC2, ELMOD2, ELOB, ELOVL5, ELP1, EMC1, EMC2, EMC3, EMD, ENO1, ENPP1, EPHA4, EPRS1, ERAL1, ERAP1, ERBIN, ERCC2, ERGIC1, ERGIC2, ERLIN2, ERVV-2, ESYT1, ESYT2, ETFA, EWSR1, EXD2, EXOC2, EXOC4, EXOSC2, EXOSC4, EYA4, EZR, FADS2, FAF2, FAHD2A, FAM162A, FAM184A, FAM20B, FAM3A, FAM47B, FAM91A1, FAN1, FANCD2, FANCI, FAR1, FARSA, FARSB, FASN, FASTKD1, FASTKD3, FASTKD4, FASTKD5, FBXL12, FBXO21, FBXO22, FBXO30, FBXO8, FDFT1, FDPS, FGG, FIS1, FKBP10, FKBP2, FKBP8, FLAD1, FLG2, FLVCR1, FN3KRP, FOXRED1, FOXRED2, FRG1, FTSJ1, FUCA2, FUS, FYN, G3BP1, GALK1, GALNT1, GANAB, GAPDH, GAR1, GART, GBA1, GBP1, GCAT, GCDH, GCHFR, GCN1, GDAP1, GEMIN4, GEMIN5, GET1, GET4, GFM2, GFPT1, GGCX, GGH, GGT7, GIGYF2, GK3, GLA, GLMN, GLMP, GLRX3, GLS, GLUD1, GMDS, GMPPA, GMPPB, GMPS, GNA14, GNAI1, GNAI2, GNAI3, GNAS, GNB1, GNB2, GNB4, GNE, GNG13, GNL3L, GNPAT, GOLPH3, GOLT1B, GOT2, GPAT4, GPD1L, GPD2, GPN1, GPN3, GPR180, GPRASP2, GPX1, GPX8, GRHPR, GRIA4, GSDMA, GSR, GSTK1, GTF2B, GTF2H3, GTF2I, GTF3C3, GTPBP3, GUF1, H1-2, H2AC14, H2AX, H2BC15, H3-3B, H4C1, HACD2, HACD3, HACL2, HADHA, HADHB, HAT1, HAX1, HCCS, HCFC1, HDAC6, HDHD5, HEATR1, HEATR3, HEATR6, HES6, HGH1, HIGD1A, HINT3, HK1, HK2, HLA-B, HLA-C, HLTF, HM13, HMCN1, HMOX1, HMOX2, HNRNPA0, HNRNPA1, HNRNPA2B1, HNRNPC, HNRNPD, HNRNPF, HNRNPH1, HNRNPH2, HNRNPH3, HNRNPK, HNRNPL, HNRNPM, HNRNPU, HPRT1, HPS6, HRNR, HS2ST1, HSD17B10, HSD17B11, HSD17B12, HSD17B4, HSD17B7, HSDL1, HSDL2, HSP90AA1, HSP90AB1, HSP90B1, HSPA12A, HSPA1B, HSPA1L, HSPA4, HSPA4L, HSPA5, HSPA6, HSPA8, HSPA9, HSPBP1, HSPD1, HSPH1, HUS1, HYOU1, IARS1, IARS2, IBA57, ICMT, IDH3A, IDH3B, IDH3G, IFI16, IGBP1, IL1RAP, IMMT, IMPA2, IMPDH2, INTS3, IPO11, IPO13, IPO4, IPO5, IPO7, IPO8, IPO9, IQGAP1, IQSEC1, IRAK1, IRS4, ISYNA1, ITGB1, ITM2B, ITM2C, ITPA, ITPK1, ITPRIP, JAK1, JUP, KATNAL2, KCTD12, KDELR1, KDELR2, KHDRBS1, KHSRP, KIF5B, KLC1, KLF16, KPNA2, KPNA4, KPNB1, KRAS, KRT1, KRT10, KRT13, KRT14, KRT16, KRT19, KRT2, KRT33B, KRT4, KRT5, KRT6A, KRT73, KRT75, KRT78, KRT84, KRT9, KRTCAP2, L2HGDH, LAGE3, LAMP2, LAMTOR1, LARP4, LARP4B, LARS1, LAS1L, LBR, LDHA, LDHB, LEMD3, LETM1, LGMN, LHX2, LIPA, LIPK, LMAN2, LMF2, LMNB1, LNPEP, LONP1, LPCAT1, LPGAT1, LPIN3, LRPPRC, LRRC1, LRRC40, LRRC41, LRRC47, LRRC59, LSM14A, LTN1, LUC7L2, LUC7L3, LYN, LYZ, MAD1L1, MAD2L1, MAGED1, MAGED2, MAGEF1, MAGOHB, MALRD1, MAN1A1, MAN1A2, MAN1B1, MANF, MAP2K2, MAP2K3, MAP2K6, MAP4, MAP7, MAPKAP1, MAPRE2, MAT2A, MAT2B, MATR3, MAVS, MAZ, MBLAC2, MBOAT7, MCCC2, MCL1, MCM2, MCM3, MCM4, MCM5, MCM6, MCM7, MCU, MDH2, MEAK7, MED12, MED23, MED25, METTL13, METTL15, METTL26, MFN1, MFN2, MGARP, MGAT2, MGME1, MGRN1, MGST3, MIGA1, MIMS1, MIMS2, MISO1, MLEC, MMP15, MMS19, MOGS, MORF4L1, MORF4L2, MPDU1, MPG, MPI, MPV17, MPV17L2, MRE11, MRI1, MRPL14, MRPL39, MRPL58, MSH2, MSH6, MSI1, MT-ATP6, MT-CO2, MT-ND5, MTARC1, MTARC2, MTCH1, MTCH2, MTFP1, MTFR1, MTG2, MTHFD1, MTHFD1L, MTHFD2, MTIF2, MTR, MTTP, MTX1, MTX2, MTX3, MUL1, MYH15, MYL12A, MYL6, NAA10, NABP2, NACA, NAMPT, NAP1L1, NASP, NAT1, NCAPD2, NCAPG, NCAPH, NCDN, NCKAP1, NCLN, NCSTN, NDC1, NDUFA10, NDUFA11, NDUFA12, NDUFA13, NDUFA8, NDUFA9, NDUFAF3, NDUFAF4, NDUFB10, NDUFB11, NDUFB9, NDUFS1, NDUFS2, NDUFS3, NDUFS7, NDUFS8, NDUFV1, NEB, NEK6, NEK7, NEK9, NEU1, NFXL1, NKIRAS1, NKIRAS2, NLRX1, NME1, NME1-NME2, NME3, NOB1, NOCT, NOL11, NOM1, NOMO3, NONO, NOSIP, NPC1, NPEPPS, NPM1, NPM3, NPTN, NRBP1, NSDHL, NSF, NSMCE3, NSUN2, NSUN3, NT5C1B-RDH14, NT5C3A, NT5DC2, NTHL1, NTPCR, NUBP1, NUBP2, NUBPL, NUDC, NUDT11, NUDT21, NUDT4, NUDT5, NUP107, NUP133, NUP153, NUP155, NUP188, NUP205, NUP93, OAT, ODR4, OGA, OGFOD3, OGT, OPA1, OR1J1, ORC2, ORC4, ORC5, ORMDL2, ORMDL3, OSBPL9, OSGEP, OSTC, OTULIN, OXA1L, P2RX6, P4HB, PAICS, PALD1, PAM16, PANK4, PARD3, PARL, PARP1, PASK, PBDC1, PC, PCBP1, PCBP2, PCDHB9, PCK2, PCMT1, PCNA, PCYT1A, PDCD2, PDCD6, PDE12, PDE6D, PDHA1, PDHB, PDHX, PDIA6, PDK1, PDK3, PDLIM5, PDLIM7, PDPR, PDS5A, PDXDC1, PELO, PEX1, PEX16, PEX3, PFAS, PFDN2, PFKL, PFKM, PFKP, PGAM5, PGLS, PGRMC1, PGRMC2, PHB1, PHB2, PHF14, PHGDH, PICK1, PIGG, PIGK, PIGM, PIGS, PIGT, PIGU, PIGX, PIK3C3, PIK3R4, PIN1, PIN4, PIP4P1, PIP5K1A, PISD, PITPNB, PKM, PKP2, PLAA, PLEKHH3, PLOD1, PLOD2, PLPP6, PLS3, PLSCR1, PMPCA, PMS1, PNKD, PNO1, PNP, PNPLA6, POLD1, POLD3, POLDIP2, POLDIP3, POLE4, POLR1C, POLR2B, POLR2C, POLR2H, POMP, PON2, POR, POTEE, PPA1, PPIA, PPIB, PPID, PPIL4, PPM1A, PPM1B, PPM1F, PPM1G, PPM1K, PPM1L, PPOX, PPP1CB, PPP1CC, PPP2CA, PPP2R1A, PPP2R2A, PPP3R1, PPP4C, PPP6C, PPP6R3, PPT1, PPTC7, PRAF2, PRAME, PRDX1, PRDX2, PRDX3, PRDX4, PREB, PRKAG1, PRKCSH, PRKDC, PRMT1, PRMT5, PRPF39, PRPS1, PRPS2, PRPSAP1, PRXL2A, PSEN2, PSG4, PSMA1, PSMA3, PSMA4, PSMA5, PSMA6, PSMA7, PSMB1, PSMB2, PSMB3, PSMB5, PSMC1, PSMC2, PSMC3, PSMC4, PSMC5, PSMC6, PSMD1, PSMD14, PSMD2, PSMD3, PSMD4, PSMD8, PSME2, PSME3, PSMG1, PTBP1, PTDSS1, PTGES2, PTGR3, PTK7, PTPMT1, PTPN1, PTS, PUF60, PUM1, PXMP2, PYCR1, PYCR2, PYCR3, PYGL, QKI, QPCT, QPCTL, QRICH1, QSOX2, RAB10, RAB11A, RAB11FIP1, RAB13, RAB18, RAB1A, RAB24, RAB28, RAB29, RAB31, RAB32, RAB34, RAB36, RAB39A, RAB5C, RAB6B, RAB9A, RABGGTB, RABIF, RABL2B, RACK1, RAD17, RAD51, RAD51B, RAD51C, RAD51D, RADX, RAF1, RAN, RANBP1, RANBP6, RANGAP1, RAP1A, RAP1GDS1, RAP2C, RARS1, RARS2, RB1CC1, RBBP4, RBBP7, RBFA, RBFOX1, RBM3, RBM39, RCC2, RCE1, RCN1, RCN2, RDH13, RDH16, RER1, RFC2, RFC3, RFC4, RFC5, RHBDD2, RHEB, RHOC, RHOF, RHOG, RHOT1, RHOT2, RIF1, RIMOC1, RIMS4, RINT1, RIOK1, RIOK2, RIOK3, RLIM, RMDN3, RMND1, RNASEH2A, RNASEL, RNF121, RNF126, RNF138, RNF5, ROBO3, RP2, RPA1, RPL10, RPL11, RPL12, RPL22, RPL22L1, RPL23, RPL38, RPL9, RPLP0, RPLP1, RPN1, RPN2, RPP30, RPS10, RPS12, RPS14, RPS16, RPS17, RPS18, RPS19, RPS2, RPS20, RPS23, RPS24, RPS25, RPS27L, RPS3, RPS3A, RPS4X, RPS5, RPS6KA3, RPS6KA4, RPS7, RPSA, RPTOR, RPUSD3, RRAGA, RRAS2, RRM1, RRM2, RRN3, RRP7A, RSU1, RTCA, RTCB, RTL1, RTN3, RUSF1, RUVBL1, RUVBL2, S100A8, SAAL1, SAE1, SAMHD1, SAMM50, SAR1A, SARNP, SBDS, SCAMP3, SCARA3, SCD, SCFD1, SCO1, SCO2, SDF2L1, SDF4, SDHA, SDHB, SEC11A, SEC22B, SEC23A, SEC24A, SEC31A, SEC61A1, SEC63, SEL1L, SELENOI, SELENOM, SERAC1, SERBP1, SERPINB6, SERPINH1, SF1, SF3A1, SF3B1, SF3B3, SFPQ, SFXN1, SFXN2, SFXN3, SFXN4, SFXN5, SHMT2, SIK2, SIMC1, SIPA1L1, SIRT1, SKA1, SKIC2, SKIC3, SKIC8, SKP1, SLC12A2, SLC12A9, SLC16A1, SLC16A10, SLC1A3, SLC1A4, SLC1A5, SLC20A1, SLC20A2, SLC25A1, SLC25A10, SLC25A11, SLC25A12, SLC25A13, SLC25A15, SLC25A17, SLC25A19, SLC25A21, SLC25A22, SLC25A24, SLC25A25, SLC25A26, SLC25A29, SLC25A3, SLC25A30, SLC25A32, SLC25A33, SLC25A36, SLC25A4, SLC25A40, SLC25A46, SLC25A5, SLC25A52, SLC25A6, SLC27A1, SLC27A4, SLC2A1, SLC33A1, SLC35B2, SLC35E1, SLC37A4, SLC38A1, SLC38A2, SLC39A14, SLC39A7, SLC39A9, SLC3A2, SLC46A1, SLC5A1, SLC5A6, SLC6A15, SLC7A3, SLC7A5, SLIT2, SLX9, SMARCAD1, SMC1A, SMC2, SMC3, SMC4, SMNDC1, SMPD4, SND1, SNRPA1, SNRPD2, SNRPD3, SNRPN, SNX29, SORD, SORT1, SP1, SPART, SPCS2, SPDL1, SPEF2, SPIN1, SPNS1, SPTLC1, SPTLC2, SQLE, SQOR, SRM, SRP14, SRP68, SRP72, SRPRA, SRPRB, SRR, SSBP1, SSR1, SSR2, SSR3, SSR4, SSRP1, STAM, STAT1, STAT3, STEAP3, STEEP1, STIP1, STK11IP, STK26, STK38, STK39, STOM, STOML2, STRAP, STT3A, STT3B, STUB1, STX17, STX18, STX1B, SUCLA2, SUCLG1, SUMF1, SUMO3, SUPT16H, SURF1, SURF4, SV2A, SYPL1, TACO1, TAF15, TAF7, TAF9, TAGLN2, TAMM41, TAOK1, TAP1, TARDBP, TARS1, TARS2, TATDN2, TATDN3, TBC1D15, TBC1D4, TBC1D9B, TCAF1, TCEA1, TCEAL4, TCF3, TCP1, TCP11L1, TDRKH, TECR, TELO2, TENT4B, TFB2M, TFG, TFRC, THOC3, THTPA, THUMPD3, TIMM17A, TIMM17B, TIMM21, TIMM23, TIMM29, TIMM44, TIMM50, TIMMDC1, TKT, TLE3, TLN2, TM7SF2, TM9SF1, TM9SF3, TMCO1, TMED1, TMEM109, TMEM11, TMEM126A, TMEM126B, TMEM147, TMEM14C, TMEM161A, TMEM165, TMEM177, TMEM263, TMEM33, TMEM43, TMEM70, TMEM97, TMLHE, TMOD3, TMPO, TMPPE, TMTC3, TMX2, TMX3, TNPO1, TNPO2, TNPO3, TOLLIP, TOMM20, TOMM22, TOMM34, TOMM40, TOMM70, TOR1AIP1, TOR1AIP2, TPM3, TPP1, TRABD, TRAFD1, TRAP1, TRAPPC1, TRAPPC10, TRAPPC5, TRIM21, TRIM23, TRIM28, TRIM32, TRIP12, TRIP13, TRUB2, TSEN2, TSEN34, TTC27, TTC4, TTC7A, TTF2, TTI1, TTK, TTN, TUBA1A, TUBA1B, TUBA1C, TUBA4A, TUBAL3, TUBB, TUBB2A, TUBB2B, TUBB3, TUBB4A, TUBB4B, TUBB6, TUBB8, TUBG1, TUBGCP2, TUFM, TXN, TXNDC12, TXNDC5, TYMS, U2AF1, U2AF2, U2SURP, UBA1, UBAC2, UBAP2, UBAP2L, UBB, UBE2E2, UBE2G2, UBE2H, UBE2L3, UBE2M, UBE2N, UBE3C, UBE4A, UBIAD1, UBTD1, UBXN1, UBXN8, UCHL1, UCK2, UFL1, UGDH, UGGT1, UMPS, UNC45A, UQCRC1, UQCRC2, UROC1, USO1, USP11, USP33, USP39, USP5, USP7, UXT, VAPB, VARS1, VAT1, VCP, VDAC1, VDAC2, VDAC3, VGLL3, VIM, VMP1, VPS18, VPS4A, VPS4B, VRK2, VWA8, WASHC4, WDR11, WDR24, WDR48, WDR6, WDR75, WDR77, WDR82, XIAP, XPO1, XPO4, XPO5, XPO6, XPO7, XPOT, XRCC3, XRCC5, XRCC6, XXYLT1, YARS1, YBEY, YIF1B, YIPF5, YME1L1, YRDC, YTHDF2, YWHAB, YWHAE, YWHAG, YWHAH, YWHAQ, YWHAZ, YY1, ZBED5, ZC3HAV1L, ZMPSTE24, ZNF146, ZNF516, ZNF665, ZNG1A, ZPR1, ZW10, ZWILCH, ZYX

Column: 41467_2023_42150_MOESM4_ESM.xlsx-proteins_MQ_norm_ratios_USE-Unnamed_24
Caption: the interaction of endogenous proteins to either ARF1 WT or ARF1 R99C expressed in HEK**2**  Supplementary Data 2
Genes (11): ARF1, ARF4, H2BC15, LAMP2, NDUFA13, NDUFS7, NME1-NME2, NME3, NTPCR, RHEB, VPS4A

Column: 41467_2023_42150_MOESM4_ESM.xlsx-proteins_MQ_norm_ratios_USE-Unnamed_29
Caption: the interaction of endogenous proteins to either ARF1 WT or ARF1 R99C expressed in HEK**2**  Supplementary Data 2
Genes (5): ARF1, LAMP2, NTPCR, RHEB, SDHA

Column: 41467_2023_42150_MOESM4_ESM.xlsx-proteins_MQ_norm_ratios_USE-Unnamed_33
Caption: the interaction of endogenous proteins to either ARF1 WT or ARF1 R99C expressed in HEK**2**  Supplementary Data 2
Genes (14): AIFM1, ARF1, ARF4, ARF6, ARL1, DIS3, LAMP2, MIMS1, NME1-NME2, NTPCR, RHEB, SSR4, TIMM23, VPS4A

Column: 41467_2023_42150_MOESM4_ESM.xlsx-proteins_MQ_norm_ratios_USE-Unnamed_38
Caption: the interaction of endogenous proteins to either ARF1 WT or ARF1 R99C expressed in HEK**2**  Supplementary Data 2
Genes (66): ACSL3, AIFM1, ALDH1L2, ARF1, ARF4, ARF6, ARL1, ARL5B, CDIPT, CLN6, CNBP, COIL, COX11, DDOST, DIS3, DNAAF5, DNAJA3, DNAJB11, EEF1D, ETFA, GDAP1, H2BC15, HAX1, HIGD1A, HNRNPA1, HNRNPA2B1, ITM2C, LAMP2, LHX2, MIMS1, MT-CO2, NDUFA13, NDUFS7, NME1-NME2, NME3, NONO, NPTN, NTPCR, PAICS, PDLIM5, PIP5K1A, PPM1A, PPM1B, PUF60, QPCT, RHBDD2, RHEB, RHOT2, RPLP0, RPS14, RPS4X, SCD, SDHA, SERBP1, SLC27A4, SSR4, TFB2M, THTPA, TIMM17A, TIMM23, TMEM165, TOMM22, TRIM21, U2AF1, UNC45A, VPS4A

Column: 41467_2023_42150_MOESM8_ESM.xlsx-Fig_1-Unnamed_1
Caption: Source Data
Genes (23): CMPK2, DDX60, EPSTI1, FBXO39, HERC5, HES4, IFI27, IFI44, IFI44L, IFI6, IFIH1, IFIT1, IRF7, ISG15, LAMP3, LY6E, MX1, OAS1, OASL, OTOF, RSAD2, SIGLEC1, SPATS2L

Column: 41467_2023_Article_42150.nxml--Primers
Caption: for RNA and protein analysis. Total RNA was extracted using the RNAqueous-Micro Kit (Ambion, AM19**3**)  Primers used for TaqMan qPCRHPRT1IFI27RSAD2OAS1MX1IFNB1
Genes (6): HPRT1, IFI27, IFNB1, MX1, OAS1, RSAD2
